Paper: PMC12643470
Gene lists read by software from the paper's tables and supplementary files (Rummagene). Names were converted to human gene symbols, whatever the organism studied; row order is not kept.

Column: elife-107132-supp2.xlsx-Sheet1-E2F7
Genes (501): AIRE, AR, ARID3A, ARID5A, ARID5B, ARNT2, ARRB1, ASCL1, ASCL2, ATF1, ATF2, ATF3, ATF4, ATF5, ATOH8, BACH2, BARHL1, BARX2, BATF3, BCL11A, BCL3, BCL6, BCOR, BHLHE40, BHLHE41, BMI1, BPTF, BRCA1, BRD2, BRD3, BRD4, BRD7, BTAF1, CASP8AP2, CBFB, CBX1, CBX3, CBX4, CCNT2, CDC5L, CDK7, CDK8, CDK9, CDX1, CDX2, CDX4, CEBPA, CEBPB, CEBPD, CENPA, CHD1, CIC, CIITA, CLOCK, CNOT3, CREB1, CREB5, CREBBP, CREM, CTBP2, CTCF, CTCFL, CTNNB1, CUX1, CXXC1, DBP, DDIT3, DDX5, DEAF1, DMRT3, DMRTA2, DUX4, DUXA, E2F1, E2F2, E2F3, E2F4, E2F6, E2F7, E2F8, EBF1, EED, EGR1, EGR2, EGR4, EHF, ELF1, ELF2, ELF3, ELF5, ELK1, ELK3, ELK4, ELL2, ELSPBP1, EOMES, EP300, EPAS1, EPOP, ERF, ERG, ERMAP, ESR1, ETS1, ETS2, ETV1, ETV2, ETV4, ETV7, EWSR1, EZH1, EZH2, FEV, FLI1, FOS, FOSL1, FOXA1, FOXA2, FOXD1, FOXF2, FOXG1, FOXH1, FOXJ2, FOXK1, FOXL2, FOXM1, FOXO3, FOXP1, FOXP2, FOXP3, FOXP4, FOXQ1, GABPA, GATA1, GATA2, GATA3, GATA4, GATA6, GLI1, GLI2, GLIS1, GLIS2, GLYR1, GMEB2, GRHL3, GTF2B, GTF2I, GTF3A, GTF3C2, GZF1, HAND1, HAND2, HBP1, HCFC1, HDAC1, HDAC2, HDAC3, HES1, HES2, HES4, HESX1, HEY1, HEY2, HIC1, HIF1A, HIVEP1, HLF, HMGA1, HNF1A, HNF1B, HNF4A, HOXA1, HOXA10, HOXA13, HOXA4, HOXA5, HOXA6, HOXA9, HOXB1, HOXB4, HOXB6, HOXB7, HOXB8, HOXC11, HOXC4, HOXC5, HOXC6, HOXC8, HOXD4, HOXD8, HOXD9, HSF1, ICE1, ICE2, ID2, IKZF1, IKZF4, INSM1, IRF1, IRF2, IRF3, IRF4, IRF5, IRF7, IRF8, IRF9, ISL1, JDP2, JUN, JUND, KAT2B, KAT5, KDM1A, KDM4A, KDM5A, KDM5B, KLF1, KLF15, KLF16, KLF4, KLF5, KLF7, KLF8, KLF9, KMT2A, LCOR, LEF1, LHX2, LIN9, LMNB1, LMO2, LYL1, MAFA, MAFB, MAFF, MAFK, MAX, MAZ, MBD2, MBD3, MECP2, MED1, MEF2A, MEF2C, MEIS1, MEIS2, MEIS3, MEOX2, MITF, MRE11, MSX2, MTA3, MXI1, MYB, MYBL2, MYC, MYEF2, MYH11, MYOD1, MYOG, MYPOP, MZF1, NANOG, NCOR1, NCOR2, NEUROD1, NEUROG3, NFAT5, NFATC1, NFATC2, NFATC4, NFE2, NFE2L1, NFIC, NFIX, NFYA, NFYB, NKX2-1, NKX2-2, NKX3-1, NKX6-1, NOTCH1, NPAS2, NPAT, NR0B1, NR1H2, NR1H3, NR1I2, NR2C2, NR2E3, NR2F1, NR2F2, NR3C1, NR5A2, NRF1, OGT, OLIG2, OLIG3, ONECUT1, ONECUT2, ORC1, OTP, OTX2, PALB2, PAX1, PAX2, PAX3, PAX5, PAX7, PAX9, PBX1, PBX3, PCGF2, PDX1, PGR, PHF8, PHOX2B, PIAS1, PITX1, PITX2, PITX3, PKNOX1, PKNOX2, PLAG1, PML, POLR2A, POLR3A, POU2F1, POU2F2, POU2F3, POU3F1, POU3F2, POU3F3, POU4F1, POU4F2, POU4F3, POU5F1, POU6F1, PPARA, PPARG, PPARGC1A, PRAME, PRDM1, PRDM14, PRDM4, PRKDC, PROP1, RARA, RB1, RBCK1, RBL2, RBPJ, RCOR1, REL, RELA, RELB, REPIN1, REST, RFX1, RFX2, RFX5, RNF2, RREB1, RUNX1, RUNX1T1, RXRA, RXRG, SAP30, SETDB1, SIN3A, SIX5, SMAD1, SMAD3, SMAD4, SMARCA4, SMARCC2, SNAI1, SNAI2, SNAI3, SOX10, SOX11, SOX14, SOX17, SOX2, SOX4, SOX5, SOX8, SOX9, SP1, SP2, SP3, SP4, SP7, SP9, SPDEF, SPI1, SPIB, SPIC, SRC, SREBF1, SREBF2, SRF, SRY, STAT1, STAT2, STAT3, STAT4, STAT5A, STAT5B, STAT6, SUMO2, SUZ12, TAF1, TAF3, TAL1, TBL1X, TBL1XR1, TBP, TBX2, TBX3, TBX5, TCF12, TCF3, TCF4, TCF7, TCF7L2, TCFL5, TEAD1, TEAD2, TEAD3, TEAD4, TEF, TERF2, TFAP2A, TFAP2C, TFAP2D, TFAP4, TFCP2, TFDP1, TFDP2, TFE3, TGIF1, TGIF2, TGIF2LX, THAP1, THAP12, THRB, TLX1, TOP1, TOPORS, TP53, TRIM24, TRIM28, TRIM63, TWIST1, TWIST2, UBN1, UBTF, USF1, USF2, VDR, VEZF1, VSX2, WT1, XBP1, YY1, ZBED6, ZBTB10, ZBTB14, ZBTB17, ZBTB18, ZBTB3, ZBTB33, ZBTB4, ZBTB47, ZBTB7A, ZBTB7B, ZC3H8, ZEB1, ZFP42, ZFX, ZIC1, ZKSCAN1, ZMIZ1, ZNF143, ZNF148, ZNF217, ZNF219, ZNF232, ZNF250, ZNF263, ZNF274, ZNF281, ZNF32, ZNF384, ZNF423, ZNF524, ZNF711, ZNF75A, ZNF76, ZNF92
